Paper: PMC8001676
Source: Rummagene, which extracts columns of genes from supplementary tables. Genes are given as human symbols even where the study used another organism, and not in the table's order.

Column: thy.2020.0333.nxml--Gene_OMIM
Genes (7): TSHR SLC26A7 SLC5A5 TPO DUOXA2 TG GNAS
